Paper: PMC9143857
Source: Rummagene, which extracts columns of genes from supplementary tables. Genes are given as human symbols even where the study used another organism, and not in the table's order.

Column: membranes-12-00499.nxml--Gene
Caption: amongst whichever genes are involved and the location of the channels, as depicted in **Table 1**  Expression distribution and associated pathologies with channel genesKCNQ1HeartKCNQ2HippocampusMedullaKCNQ3KCNQ4KCNQ5
Genes (5): KCNQ4, KCNQ5, KCNQ1, KCNQ3, KCNQ2
